Gene lists read by software from the paper's tables and supplementary files (Rummagene). Names were converted to human gene symbols, whatever the organism studied; row order is not kept.

Genes (39): ABI2, ADORA2B, AHR, ATXN2, CACNA1A, CDYL, CRYGA, CYS1, DISC1, DMXL2, DNAJC3, ECI2, ECT2, ERO1A, GOLGA3, HNRNPL, HSD17B7, IL1RN, IPCEF1, LRRC55, MECOM, MLKL, MOXD1, NR2C1, NUDT14, OLFM3, PAX6, PGGHG, PRPS2, PRX, RAD50, RLIM, TNNC1, TSHZ3, VPS33B, VSTM2B, WTIP, ZCCHC2, ZNF713
Column: 12864_2015_2068_MOESM8_ESM.xlsx-Gene_list-Unnamed_1

Genes (29): ALG12, ARHGEF40, CADPS, CCDC180, CFAP263, DYNLT1, EML3, ERC1, ERLIN2, IQCE, ITFG1, MDN1, METRN, MSANTD1, NEK3, PCTP, PHC1, SERPINB8, SGCD, SH2B2, SIRT5, SLC25A1, SP4, TRAF4, TRUB1, TTC23L, TXNIP, XPNPEP1, ZC2HC1C
Column: 12864_2015_2068_MOESM8_ESM.xlsx-Gene_list-Unnamed_2

Genes (132): ACKR4, ACOT11, ACSL5, ADAM28, ADPRM, AFAP1, AKR1C2, AMDHD1, ANGPTL6, ANKRD2, ANKRD24, ANKRD37, ANKRD66, ASB14, BICDL2, BTBD17, CASP12, CCDC146, CCDC73, CCNE2, CDHR4, CEP290, CFAP100, CFP, CHRNB1, CHRNE, CIART, CLEC2A, CLEC7A, COL16A1, CPAP, CTSK, DIPK2B, DNAI4, DPP4, EGFL8, ELL3, ELOVL1, EPHX2, EVI5, FAM151A, FAM186B, FAM227A, FAM81B, FCRL4, FOXA1, GAPVD1, GBP4, GCK, GINS1, GLIPR2, GLRX, GNA14, GNMT, GNPDA2, GRSF1, HAAO, HDAC9, HEATR9, HLA-B, HLA-DQA1, HOATZ, HOGA1, ITGB3, KCNH6, KRT14, KRT27, LAMA5, LIAT1, LST1, MAGEB16, MAP4K2, MRAP2, MYOM2, MYSM1, NDUFA7, NLRC5, NOSIP, NPY2R, OR4C16, PCLAF, PGAP6, PHKG1, POP1, PRLR, PRSS8, PRTG, PUF60, RAB25, RFTN1, RMI2, RNASEH2A, RPL37A, RPL6, SAPCD2, SCAF11, SCN11A, SEMA5B, SERINC2, SIAH3, SLC10A6, SLC6A4, SPATA22, SPOCD1, SPRYD7, ST7L, TAGAP, TAPBPL, TARM1, TBC1D4, TCEAL4, TFAP2A, TFCP2L1, TLCD3A, TMPRSS5, TRMT13, TRNAU1AP, TSSK6, TTC29, ULBP2, UPP1, WDR5B, WNT10A, ZFP2, ZNF397, ZNF420, ZNF429, ZNF461, ZNF469, ZNF530, ZNF76, ZNF98
Column: 12864_2015_2068_MOESM8_ESM.xlsx-Gene_list-Unnamed_3

Genes (45): ACAA2, AHNAK2, AK1, ANO8, AP2A1, ARID3B, ARVCF, BST1, C3orf38, CST7, DCX, ENTPD5, GALK1, GGT1, HCN3, HDAC11, LNX1, LPAR4, MAPK7, MCPH1, MEOX1, MKNK1, MMP25, NICN1, NRG2, PCBP4, PRELID2, PRR5, PSRC1, RASL10A, RIPOR2, RNF19A, SLC37A1, SMOC2, SOCS1, STUB1, TIPE1, TMEM205, UBE2T, UCK2, UPB1, VMA22, ZNF142, ZNF705D, ZYG11A
Column: 12864_2015_2068_MOESM8_ESM.xlsx-Gene_list-Unnamed_4

Genes (131): A2M, ABI3BP, ALDH1L1, ALPI, ALPL, ANGPTL4, APOA2, APOBEC4, ATXN2L, AXIN2, BAMBI, BBIP1, C4orf50, CA8, CATIP, CD1A, CD247, CD99, CFHR2, CLEC3B, COL1A2, CPNE1, CRABP2, CUEDC1, CYP2J2, DACT1, DHH, DUSP12, EEF1D, EFEMP1, EIF4EBP3, EMP3, EYA4, FAM117A, FFAR4, FGFRL1, FOXF2, FZD9, GABRG1, GPR34, GPRC5A, HEBP2, HIF3A, IDUA, IFI30, IL11RA, IL13RA1, IL34, ITGA1, ITGAL, KCNJ13, LHFPL2, LIMK2, LPAR3, LRRC38, LRRC39, LRRC8D, LRSAM1, LYPD3, MACF1, MATCAP2, NCAPG, NFIB, NME3, NME6, NOG, NONO, NPC2, NXN, OLIG1, OPRK1, OTULINL, PALM, PDCD4, PGLS, PIK3AP1, PLA2G12A, PLK5, PPAT, PPP1R14B, PRC1, PRDM8, PRKG1, PTN, PTPRR, PXMP2, PYCR3, REEP4, RGCC, RNASE4, ROCK1, RPL13A, RPL7L1, S100A2, SALL3, SBF2, SDC1, SDC4, SEC11A, SEMA3B, SERF2, SERPING1, SH3BGRL, SIGLEC9, SKIL, SLA2, SLC13A3, SLC16A2, SLC47A1, SLC6A13, SMAD7, SMOX, SNX25, SOX13, SPI1, SPINT1, ST3GAL4, ST6GAL1, TACC1, TGFB1I1, TIMP1, TOX3, TRAPPC5, TRMT44, TTLL9, TYW3, VAMP8, WFIKKN2, WFS1, WNT1, ZIC1
Column: 12864_2015_2068_MOESM8_ESM.xlsx-Gene_list-Unnamed_5

Genes (106): ADGRG7, ADIG, ANGEL2, ANKUB1, AOPEP, APH1B, ASF1B, AXDND1, BBS2, BCLAF1, BTBD16, C2orf15, C5orf58, CA12, CAPSL, CATSPER3, CCDC17, CD109, CEP192, CETN3, CFAP20DC, CIMAP3, CLK2, CNGA3, COLQ, CRTC3, CSPP1, DCDC1, DHRS7B, DMAC1, DNAAF4, DNAH10, DRC9, DUS4L, DUSP28, ECHDC1, ECHDC2, EFNA2, FBXO5, GNG12, HDDC2, HEMK2, HLA-A, HOOK1, KCP, KIAA0586, KRT85, LRRFIP2, LRRIQ3, MACC1, MASP1, MGAT4D, MLXIPL, MORF4L1, NEB, NEBL, NEMP2, NKX6-1, OASL, OMP, OTOL1, PDIA5, PIK3C3, PPEF2, PTF1A, PTGER3, RAET1E, RBAK, RBM46, RCBTB2, RIF1, RPL12, RPL27, SCNN1A, SH3BGRL3, SHE, SIGLEC5, SLC10A5, SLC25A35, SLC26A2, SLC38A11, SLC9A9, SMIM12, ST8SIA1, SURF2, SYCE2, TAC1, TCEAL2, THAP12, TLCD1, TNPO1, TOM1L1, TTC6, UBL5, ULBP1, WASHC2C, XAF1, ZFP3, ZNF18, ZNF235, ZNF500, ZNF501, ZNF677, ZNF700, ZNF77, ZSCAN22
Column: 12864_2015_2068_MOESM8_ESM.xlsx-Gene_list-Unnamed_6

Genes (759): AAK1, AARS1, AARSD1, AATF, ABCA3, ABCF1, ABCF2, ABHD1, ABHD17A, ABHD8, ABL2, ABR, ACHE, ACO2, ACTA1, ACVR1, ADCK2, ADCY9, AFF4, AGK, AGO2, ALAS2, ALDOA, AMOTL2, AMPD2, ANK2, ANKH, ANKRD11, ANKRD50, ANKRD52, ANXA11, AP1B1, AP2B1, AP3B2, AP3D1, ARC, AREL1, ARHGAP32, ARHGAP39, ARHGDIG, ARHGEF11, ARHGEF7, ARID1B, ARID5B, ARL4D, ARRB1, ASIC4, ASXL1, ATG2A, ATG2B, ATG9A, ATP10A, ATP13A2, ATP1A1, ATP1A3, ATP1B1, ATP1B2, ATP2B2, ATP2B3, ATP6V1G2, ATP9A, ATXN7L1, B4GALT3, B4GALT5, BAALC, BAD, BAG1, BAG3, BAG6, BASP1, BAZ1B, BAZ2A, BCAS2, BCAS3, BCL11A, BCL2L1, BECN1, BHLHE40, BLCAP, BMERB1, BMPR2, BNIP3, BRAF, BRI3BP, BRINP1, BSG, BSN, BTN3A2, BTRC, C11orf24, C19orf25, CABLES2, CACNB1, CACNG2, CACTIN, CACYBP, CALCOCO1, CAMK2G, CAMK2N1, CAMKK1, CAMTA2, CAPN1, CASC3, CASKIN1, CBARP, CBLL1, CCAR2, CCDC6, CCM2, CCNK, CCSAP, CCT8, CDC42BPA, CDK11B, CDK17, CDK9, CDR2, CDR2L, CELSR2, CERS6, CHD4, CHD7, CHGB, CHMP7, CHPF, CIC, CIT, CKB, CLCN6, CLDN5, CLEC16A, CLIP2, CLPTM1, CLSTN3, CMIP, CNNM3, CNOT6L, COP1, CORO2B, CPNE5, CRABP1, CRAMP1, CRB2, CREB3L2, CRTC1, CS, CSK, CSNK1E, CSRNP2, CSTF1, CTCF, CUL1, CUX1, CUX2, CXXC1, CYFIP2, CYLD, DAPK3, DAZAP1, DCAF5, DCTN1, DCTN2, DCTPP1, DDX17, DDX23, DDX24, DDX27, DEGS1, DESI1, DGCR2, DGKE, DHX16, DHX9, DIP2C, DKK3, DLGAP2, DNAJB1, DNAJB6, DNAJC1, DNM3, DOK3, DPY19L4, DPYSL2, DRAP1, DSCAM, DTX3, DUSP10, DVL3, DYM, DYNC1H1, DYNLL2, EAF1, ECPAS, EDC4, EDF1, EEF1A2, EEIG1, EFR3A, EFR3B, EFTUD2, EI24, EIF1B, EIF2AK1, EIF3A, EIPR1, ELAVL3, ELP6, EMC1, EMC8, EMX1, ENDOD1, ENO2, ENTPD3, ERFE, ERGIC1, EXOG, EXTL3, EZH1, FAIM2, FAM120A, FAM135B, FAM13B, FAM168A, FAM168B, FAM171A1, FAM222B, FAM8A1, FBRS, FEM1B, FHIP1B, FICD, FITM2, FKBP4, FLYWCH1, FNDC3B, FNDC5, FNTB, FOXO3, FXR2, FZR1, GABARAPL1, GABBR2, GABRQ, GADD45B, GALNT17, GATAD2B, GBF1, GCN1, GFUS, GLB1, GNAQ, GOT2, GPI, GPR4, GPR61, GPS2, GPSM1, GRAMD1A, GRIN1, GRK6, GSK3A, GSTT1, GTF3C1, GTF3C2, HABP4, HCN2, HDGFL3, HDLBP, HECTD4, HERC2, HERPUD2, HEXIM1, HEY1, HGH1, HGS, HIF1AN, HIPK1, HK1, HMGXB3, HNRNPA0, HNRNPD, HNRNPU, HNRNPUL2, HSPA5, HTR5A, HYI, IARS2, IER2, IFFO1, IGF1R, IGSF3, IGSF8, IL27RA, IL4R, IL6ST, ILK, IMP4, INA, ING2, INPP5E, INSR, INTS15, IQSEC1, IREB2, ITPK1, JMJD6, JPH3, KAT2A, KAT7, KCNB1, KCNF1, KCNG2, KCNH1, KCNK12, KCNQ3, KCNV1, KCTD10, KDELR2, KDM5C, KDSR, KHDRBS1, KIAA0232, KIAA0513, KIDINS220, KIFAP3, KLC2, KLHDC3, KPNB1, LARP1, LARP4B, LARP6, LARS2, LHX6, LIMK1, LINGO1, LINGO3, LONP2, LPCAT4, LRFN1, LRP1, LRP11, LRRC4, LRRC58, LSM14B, LTBP3, LTN1, MAN1A2, MANF, MANSC1, MAP1A, MAP1B, MAP2K1, MAP2K2, MAP3K12, MAP3K3, MAPK10, MAPK14, MAPKBP1, MAPRE3, MARCHF6, MARK1, MAST1, MAST3, MAU2, MAX, MBD1, MBD5, MCL1, MCRS1, MED13, MEF2A, MEF2D, MINK1, MMP14, MMP16, MOSMO, MTCH1, MTF1, MTMR3, MTMR7, MYBBP1A, MYC, MYCBP2, MYH10, MYLK, N4BP1, NAA40, NAA60, NAF1, NALF1, NAP1L5, NAPA, NASP, NBEA, NBR1, NCKIPSD, NCOA1, NCOA2, NDEL1, NECTIN1, NELFB, NEXMIF, NFE2L1, NFIC, NFIX, NFS1, NIPA1, NIPSNAP1, NLGN2, NLGN4X, NOL4, NOL4L, NOMO1, NPTX1, NR2F1, NR3C2, NRG3, NSF, NTMT1, NUDC, NUP214, OGDH, OSBP, OXR1, PACS1, PACSIN1, PAF1, PANX1, PAQR8, PARM1, PARVB, PCDH7, PCDHGA12, PCNX3, PDCD7, PDE4DIP, PDPK1, PDS5B, PDZD2, PEAK1, PELP1, PGAP4, PGD, PHACTR1, PHB2, PHF12, PHF2, PHLPP2, PI4K2A, PIANP, PIGS, PIK3R2, PIM1, PIM2, PIP4K2A, PISD, PKM, PKNOX1, PKNOX2, PLBD2, PLEKHG5, PLEKHM3, PLPPR3, PLXNA2, PNMA8B, PNPLA6, POLR2A, POLRMT, PPP1R15A, PPP1R37, PPP2R5B, PPP2R5C, PPP5C, PPP6R2, PRAG1, PRDM2, PRDM4, PRDX6, PREB, PRELID1, PREX1, PRICKLE1, PRKAR1B, PRKCB, PRKCE, PRKRIP1, PRPF19, PRPF8, PRR12, PRRC2A, PRRC2B, PSD3, PSEN2, PSMB8, PSMC4, PSME1, PSME3, PTDSS1, PTK2, PTK2B, PTP4A1, PTPN1, PTPN23, PTPRN2, PTPRT, PURB, QRICH1, QSER1, R3HDM2, RAB11B, RAB11FIP2, RAB11FIP5, RAB24, RAB4A, RABL2B, RABL6, RAD54L2, RAE1, RAF1, RANBP10, RBFOX1, RBFOX2, RBFOX3, RBM22, RC3H1, RELCH, REPIN1, RFX7, RGMB, RGS7, RHOT2, RNF103, RNF185, RNF19B, RNF217, RNF220, RPS6KA5, RRBP1, RRP12, RTF1, RTL8C, RTN2, RTN4RL2, RUSC1, RXRA, RYBP, SAP30, SART1, SCN2B, SDC2, SEL1L, SELENON, SEMA3F, SEMA4F, SEPTIN3, SETD2, SETD3, SF1, SF3A1, SF3A2, SFPQ, SGIP1, SGSM2, SH3RF1, SIAH2, SIDT2, SIK2, SIPA1L1, SIPA1L2, SIPA1L3, SLAIN2, SLC12A5, SLC20A1, SLC25A51, SLC25A52, SLC30A3, SLC35E2B, SLC35F3, SLC36A1, SLC38A7, SLC45A4, SLC4A8, SLC5A3, SLC6A17, SLC71A1, SLC8A1, SLC8A2, SLC9A1, SLC9A6, SLITRK1, SLX4, SMCR8, SMG5, SMG7, SMIM10, SNCB, SNRNP200, SNX12, SNX17, SNX27, SORBS1, SORBS2, SORL1, SPEN, SPHK2, SPOCK1, SPOCK2, SPPL2B, SPPL3, SPRED2, SPRTN, SPRY2, SPTAN1, SQLE, SQSTM1, SRC, SRCAP, SREBF2, SRGAP2, SRPRA, SRSF4, SRXN1, SSH2, ST3GAL5, ST8SIA3, STAT3, STAT5B, STK24, STRAP, STT3B, STX16, STX1B, STXBP1, SULF2, SUMO3, SUN1, SV2A, SYN1, SYN2, SYNE1, SYNGR3, SYNJ1, SYNPO, SYT3, SYVN1, TAMALIN, TARS3, TBC1D25, TCERG1L, TCOF1, TEC, TENM2, TENT4A, TEX2, THAP11, THBS1, THBS3, THOC1, THOC3, TIMM29, TIMMDC1, TINAGL1, TKT, TLCD3B, TLN2, TMCC3, TMEM131, TMEM175, TMEM183A, TMEM184B, TMEM184C, TMEM185A, TMEM198, TMEM248, TMEM41A, TMEM63B, TMPO, TOB2, TOM1L2, TOP3A, TOP3B, TOR1A, TOX4, TP53BP1, TPD52, TPPP, TRIM2, TRIM44, TRIOBP, TRIP12, TRPC4AP, TUBG2, TUFM, TXNRD1, UBA1, UBALD1, UBE2F, UBE2S, UBE2Z, UBE3A, UBE3B, UBE4B, UBFD1, UBQLN1, UBQLN2, UBR4, UBTD1, UBTD2, UCKL1, UNC13A, UNC5A, UNC80, USP14, USP22, USP31, USP7, VASP, VCF1, VCP, VGLL2, VPS13D, VPS26B, VPS35, VSIG10, VSTM2L, WASF3, WBP11, WDR7, WDR74, WHR1, WIPI2, WNT5B, XBP1, XPO6, YARS1, YLPM1, YPEL3, YTHDF3, YWHAH, YWHAQ, ZBTB40, ZC3H18, ZC3HC1, ZDHHC3, ZDHHC5, ZDHHC9, ZER1, ZFYVE9, ZMIZ1, ZNF177, ZNF316, ZNF408, ZNF425, ZNF592, ZNF609, ZNF865, ZNRF1, ZRANB1, ZSWIM9
Column: 12864_2015_2068_MOESM8_ESM.xlsx-Gene_list-Unnamed_7

Genes (201): ACSL6, ADM, AFAP1L2, AKAP12, ALKAL2, AMY2A, ANXA3, ANXA7, AQP5, ARAP1, ARSJ, ASAP3, ATP10D, BDH2, BHMT, BOK, BTBD3, C3orf18, CASP7, CASTOR2, CCDC137, CCL3, CCNYL1, CD14, CD164, CDH6, CFAP74, CMC1, CMPK2, CNTROB, COL1A1, COMP, COX6B2, COXFA4, CRTC2, CTBP1, CYP4B1, CYP4X1, CYP7B1, CYP8B1, DDIT4L, DDR2, DEUP1, DIO2, DNAJB12, DNAJC21, DPY30, ECH1, EIF2S3, ELOC, EPPK1, EPS8L2, EVC2, F13A1, FAM124A, FAM91A1, FBXO7, FDX1, FKBP9, FLT1, FOXN4, FUNDC2, GABRP, GATM, GBX2, GFRA1, GLO1, GOLGA7, GPR143, GPR161, GTF2H1, GTPBP10, HEATR1, HELLS, HHAT, HHIP, HLA-B, HLA-C, HTRA1, IFI35, IFIT2, IFT122, IL33R, IQCH, IRF4, IRX1, KANSL2, KCNH8, KCNJ12, KIFC1, LACC1, LAMA2, LDHA, LDLRAD1, LDLRAP1, LEF1, LRR1, LRRC37A3, LRRC57, LRRC71, LSM14A, MAPK12, MCCC1, MFF, MOSPD1, MPC2, MROH2A, MROH6, MTCL3, MTRR, MYH7B, MYO9A, NAB1, NAP1L1, NAP1L4, NARS1, NDUFS1, NEMP1, NHLRC3, NIF3L1, NPC1L1, NRG1, NSL1, NUBPL, NUDT16, OBSCN, OC90, ODAD4, OSBPL11, PARD6G, PARP3, PARS2, PCDHA7, PDE6A, PENK, PHLDA2, PIK3CA, PLAAT4, PLEKHD1, PLEKHF1, POPDC3, PPHLN1, PPM1A, PPP1CC, PRKAR2B, PROCR, PTPN18, PTPN7, RAB2A, RAB33A, RAB5C, RAB9A, RALA, RAPH1, RB1CC1, RCAN2, RNASE6, RPAP1, RRP7A, S100A9, S100B, SARDH, SCN4B, SDS, SERP2, SERPIND1, SETD4, SH3BP2, SIGLEC11, SIGLEC16, SINHCAF, SLC14A1, SLC27A6, SLC9C2, SMIM3, SPIN2B, SPINK6, STKLD1, SUCNR1, SYNE2, SYT16, SYT2, TDRD7, TEK, TMTC4, TNFRSF6B, TOR1AIP1, TTC24, TUBA3E, TULP1, UBE2B, UBR3, UBXN2A, VEGFC, VIPR2, VMA21, WFDC1, ZDHHC1, ZMAT3, ZNF662, ZNF761
Column: 12864_2015_2068_MOESM8_ESM.xlsx-Gene_list-Unnamed_8

Genes (143): ABCC9, ADAMTS3, ADAMTS6, AKR1C1, ALDH3A1, ANLN, APOA4, APOD, APOH, ARSK, ATP5MC3, BDKRB1, BLTP3B, BRD7, BTN3A1, C11orf65, C21orf91, C2CD5, CCDC102B, CCDC38, CCDC68, CCPG1, CCT2, CD1B, CDC14C, CDC42EP1, CEP20, CLDN1, COL22A1, COL7A1, CPA5, CREB3L4, CSE1L, CXCR4, DKK2, DNASE2B, DYNC1I2, DYNLT2, ENPEP, ERCC6L, ERH, ERI1, EXOC3, F2RL1, FAM163A, FBP1, FOCAD, FRMPD2, FUCA1, GARIN6, GAS7, GFRA4, GRIK2, GTF2H4, HLA-A, HMGCR, HPRT1, HS3ST5, HTR1A, IFIT3, IGSF1, IL40, IPO8, IVNS1ABP, KBTBD8, KIF20B, KIF6, KLHL34, KRT25, LAMB4, LCMT1, LRTM1, LYRM7, MAG, MBD2, MBP, MED23, METTL22, MGAM, MINPP1, MRPS10, NAGS, NEK9, NEUROD6, NHLH2, NINJ2, NUDT21, NUP133, NUP35, NXPH2, OPALIN, PABIR2, PAX5, PBLD, PCDH1, PCDHB13, PDE1A, PDE8A, PLAAT2, POPDC1, PROZ, RAB37, RAB3IP, RABEP1, RGS4, RHEBL1, RNASE1, RPF2, RTL1, SAXO1, SERINC1, SIX3, SLC22A16, SLC25A14, SLIRP, SMARCA1, SMPDL3B, SNRPD1, SNX14, SNX2, SOD3, SPAG1, SPAG11A, SPAG16, STAG3, STMN2, TBC1D32, THAP1, TIGD4, TMEM135, TMEM254, TMEM278, TMEM63A, UIMC1, USP1, VDAC3, VXN, WDHD1, ZKSCAN5, ZKSCAN7, ZNF165, ZNF280C, ZNF83
Column: 12864_2015_2068_MOESM8_ESM.xlsx-Gene_list-Unnamed_9

Genes (238): ABHD2, ACOT8, ACTR1A, ADAM11, ADAR, ADGRA2, ADGRB2, AFG2B, AJM1, AKT2, AMER3, ANKMY2, ANKS1A, ARFGAP1, ARHGEF26, ARPP21, ASB6, ATG101, ATP6AP1, ATP6V0C, BAIAP2, BBS1, BCAM, BCL9, BRD2, BTBD2, BTBD9, C6orf89, C8orf76, CACNB3, CALN1, CAMK2D, CAPNS1, CBL, CDIPT, CDK16, CDK5R1, CELF3, CERS1, CHAC1, CHMP1A, CLIP3, CLK3, COBL, CRIM1, CTTNBP2NL, CXXC5, DAGLA, DCAF6, DCAF7, DGKD, DHX8, DIAPH1, DLG4, DLST, DNAJA2, DOK4, DOLPP1, DPF2, DPP6, DUSP3, DUSP8, E2F1, EDEM1, EIF3B, ELK1, ELMO2, EPAS1, ERI3, ERMP1, EXT2, FAF2, FAM161B, FBXL16, FBXL19, FEM1A, FHIP2B, FKBP1A, FN3KRP, FOXK1, FSCN1, FURIN, FZD1, GDAP1L1, GNAS, GPAT4, GRID1, HCCS, HDAC5, HERPUD1, HMGA1, HNRNPUL1, INAFM1, INTS5, INTS9, ITM2C, ITPKA, ITPKB, JMJD8, JMY, KIAA2013, KLF4, KLHL22, KLHL26, KLHL36, L1CAM, LAMC1, LANCL2, LCLAT1, LILRA6, LMF2, LRRN2, LRRTM1, LY6E, LYPLA2, LZTS1, MAD2L2, MAPK8IP3, MAPRE2, MBOAT7, MBTPS1, MED9, MEGF10, MEGF8, MEIS1, MFHAS1, MFSD12, MGAT4B, MMP15, MRTFB, MYO5B, NCDN, NEK7, NOC4L, NOVA2, NPEPPS, NPTX2, NUDT3, NYAP1, ODC1, ORAI3, OTUD5, P2RY6, P4HB, PA2G4, PABPC1, PAK6, PARP1, PCDH19, PDGFRB, PDIA3, PDIA6, PDXP, PES1, PHPT1, PHYHIP, PIP5K1C, PLCD3, PLOD1, POLR1A, POLR3E, PPP1R9B, PSMD9, PTPN3, PTPRJ, QSOX1, RAC1, RASL10B, RBMS3, RBPMS2, REEP2, RELA, RETREG2, RGS17, RHOB, RHOF, RILPL2, RNF150, RNF25, RNF44, RUVBL2, SAMD1, SAMD14, SART3, SBK1, SDC3, SESN2, SFRP2, SH3BP5, SH3BP5L, SHANK3, SIRPA, SLC35C1, SLC35E4, SLC7A6OS, SLIT3, SMARCB1, SMARCC1, SNRNP35, SNX19, SPRING1, SRF, SRSF9, STARD8, SUSD6, SYNGAP1, TADA1, TAP1, TDP2, TESK1, THBD, TIGD5, TMCC2, TMED9, TMEM115, TMEM229B, TMEM38A, TNR, TP53I11, TRIM46, U2AF2, UBE2H, UBE2J2, UBN1, UBQLN4, VAV1, VLDLR, VPS4A, YKT6, YWHAZ, ZBTB17, ZBTB34, ZC3H4, ZDHHC18, ZDHHC8, ZFP64, ZHX1, ZNRF3
Column: 12864_2015_2068_MOESM8_ESM.xlsx-Gene_list-Unnamed_10

Genes (132): ABCA3, ABTB3, ADCY5, ADNP, AJAP1, AMOTL1, AP2A1, ATG2B, ATP6V0A1, BIRC6, BNC2, BSN, CACNA1C, CACNA1E, CACNA1G, CALB2, CAMK2D, CAMK2G, CDH6, CELSR2, CHD6, CHD8, CIT, CLPTM1, CMIP, COL9A2, CPNE4, CTNND2, CYFIP2, DAPK1, DDN, DLG4, DUSP5, DYNC1H1, EFNB3, EGR2, FGF12, FMNL1, FOXG1, FOXP1, FSCN1, GABBR2, GABRG3, GOLT1A, GPRIN1, GRID2IP, GRIN1, GRIN2B, GRM1, GRM7, HECTD4, HERPUD1, HSPA1B, IGSF21, ITPR3, KCNB1, KCNF1, KCNJ9, KIF21A, KISS1R, KLC1, LBH, LMTK2, LSMEM2, MAP1A, MARCHF4, MAST4, MGAT5B, MTSS2, MYH13, NCOA1, NECTIN1, NMNAT2, NOMO1, OR51E2, PACS1, PACSIN1, PCDH19, PCDH8, PDE4A, PDGFRA, PDS5B, PIP5K1C, PLXNA2, PNMA8B, PPP2R1A, PTPRN, PTPRN2, R3HDM1, RAB40B, RAI1, RELN, RGMB, RSPO3, RTN4RL1, RUSC1, SEZ6L, SEZ6L2, SGIP1, SH3PXD2A, SHISA9, SLC26A11, SLC8A2, SLC9A1, SLIT1, SMARCA2, SNAP91, SORBS2, SPOCK1, SSTR2, STXBP1, SYN2, SYT7, TANC2, TEC, TENM2, TLE4, TLL1, TNR, TRIM66, TSC22D1, TUBB, USP10, VGF, WASF1, WDR44, ZFHX4, ZIC2, ZIC4, ZIC5, ZNF281, ZNRF1
Column: 12864_2015_2068_MOESM12_ESM.xlsx-Foxp1_network-Unnamed_0

Genes (46): ADCY7, AEBP1, ANKRD23, ARRDC2, BAIAP2, BAMBI, CDH11, CLDN1, CLMN, CNNM4, DCST1, DOK4, DUSP2, EPG5, ERVFRD-1, FOSL2, GEMIN5, GIT1, GNA11, HEATR1, ICAM5, IP6K1, IRAK3, IRF2BP1, ITPRIP, KLF8, KRABD3, MID1, MIMS2, MTMR11, NHS, NR2C2, PDK4, RAP2A, RIC8A, SETMAR, SFXN3, SPHKAP, SPMIP4, STPG3, STRN4, TIE1, TMEM205, TPK1, VWC2, ZBTB16
Column: 12864_2015_2068_MOESM7_ESM.xlsx-Gene_list-Unnamed_1

Genes (119): AARS1, ACP2, ADCYAP1, AGFG2, AKAP5, ALG9, ANO5, ATMIN, ATPAF1, BTBD9, BYSL, C6orf136, CDC27, CDK5RAP2, DCAF16, DESI1, DHX36, DIRAS2, DNASE1L1, DYNC1I1, DYNC1LI1, EHBP1, EIF2AK4, EXOC3L1, EXOC6, EXOC6B, FAM234B, FAM241B, FGF14, FMN1, FMR1, FNDC3A, FOS, FRMD5, FSTL1, GDI2, GLCCI1, GLRA3, HBEGF, HECW2, HS6ST2, HTR7, HYCC2, HYOU1, KBTBD2, KCNAB1, KCNE3, KHDRBS2, KLHL2, KLHL7, LRPPRC, LRRTM3, MAB21L1, MAPK1, MARCHF11, MBOAT7, MED9, MIER2, MTCH1, MYCT1, NAP1L5, NKRF, NPR3, NPTN, NRN1, NSF, OCRL, OR10V1, PAFAH1B1, PAPOLG, PCSK1, PHLDA2, PIK3CB, PIP5K1B, PLCH1, PPP2R2A, PPP2R5E, PPP3CA, PPP3R1, PRKAR2B, RAB11FIP5, RAB6A, RASGEF1B, RIMKLB, RPL31, RPS6KC1, SCN9A, SLC17A6, SLF1, SNTG1, SNX12, SNX27, SPRING1, SPRY3, SPTSSB, STIM2, STRN, SYP, TEAD1, THRB, TMCC2, TMEM248, TMEM263, TOP2B, TPD52, TPM4, TRHDE, TRPV2, TTLL7, UBN1, USP32, VSIG2, VWC2L, YWHAB, YWHAG, ZBTB7A, ZFYVE9, ZNF544, ZNF625
Column: 12864_2015_2068_MOESM7_ESM.xlsx-Gene_list-Unnamed_2

Genes (658): AAMDC, AAMP, ABCD3, ABHD11, ABHD17B, ABHD3, ABITRAM, ACAD11, ACP1, ACYP1, ADAM9, ADH5, AFG3L2, AGPAT5, AGPS, AIF1L, AKAP7, ALDOC, ANKRD46, ANP32B, ANXA4, APEX1, ARF1, ARF4, ARGLU1, ARHGEF6, ARL1, ARL14EP, ARL4A, ARL5A, ARL5B, ARL6IP1, ARMH3, ARPP19, ATAD1, ATG7, ATP5F1A, ATP5MC3, ATP5MF, ATP5MG, ATP5PD, ATP5PF, ATP6V1G1, BAALC, BAX, BCAP29, BCAP31, BCKDHA, BCKDHB, BCS1L, BEX3, BHLHE41, BLTP3B, BNIP3L, BORCS6, BRK1, BTF3, BTF3L4, BUB3, BZW1, C12orf76, C14orf93, C15orf62, C17orf75, C18orf32, C1D, C1QTNF5, C1orf74, CA13, CAP1, CARS1, CASP12, CBFB, CBX3, CCDC138, CCDC180, CCDC183, CCDC25, CCDC47, CCDC73, CCT4, CCT6A, CD164, CD59, CD63, CDC40, CDC42, CDH20, CDK9, CEBPZ, CEP19, CEP68, CETN3, CFAP20, CFAP36, CFAP418, CFAP97, CFLAR, CHCHD1, CHCHD2, CHCHD4, CHMP1B, CHMP3, CHMP5, CHPT1, CIRSR, CISD2, CLNS1A, CMC2, CMC4, CMPK1, COA7, COMMD1, COMMD8, COPB2, COPS5, COQ10A, COQ3, COQ5, COX5B, COX7C, CPE, CSDE1, CSE1L, CSNK1A1, CTDNEP1, CTSK, CWC15, CWF19L2, CYP20A1, DACT2, DAD1, DCTN3, DCTN5, DCUN1D1, DDX42, DDX47, DENND4C, DERL2, DHRS1, DHRS7B, DIPK1A, DLD, DOHH, DYNC1I2, DYNLL1, E4F1, EBP, EEF1A1, EEF1B2, EGLN1, EID1, EIF2A, EIF2B5, EIF2S1, EIF2S2, EIF3B, EIF3C, EIF3G, EIF3I, EIF3M, EIF4H, EIF5B, EIF6, ELOC, ELP3, ELP5, EMC2, EMC3, EMC4, EMG1, ENSA, EPC1, ERAL1, ERCC5, ERH, ERLIN2, ESS2, EXOC3, FAM149B1, FAM162A, FAM199X, FAM32A, FAM3C, FAM76A, FANCF, FBL, FBXL3, FBXO3, FBXO8, FDX1, FH, FMNL3, FNTA, FOXO4, FPGT, FRMPD4, FUNDC1, FUNDC2, FYTTD1, GABARAPL2, GALM, GBE1, GCSH, GEMIN4, GET1, GET3, GFM2, GFOD2, GINM1, GLO1, GLRX5, GLUD1, GMFB, GMPR2, GNAI3, GNG11, GOLGA7, GOLT1B, GOSR1, GPD2, GPM6B, GPN1, GTF2E2, GTF2F1, GTPBP4, GYG1, HACD2, HACD3, HAUS1, HAX1, HDAC1, HDAC3, HDHD2, HEATR3, HIBADH, HIF1A, HNRNPH1, HNRNPM, HSBP1, HSD17B4, HYPK, IDI1, IK, ILF2, IMMT, ING4, INTS7, ISCA1, ITGAV, ITPA, IWS1, JOSD2, JTB, KATNA1, KCNJ10, KCTD17, KDM3A, KGD4, KIAA0753, KIF20B, KIF5B, KLC4, KLHL20, KLHL9, KPNA1, LAMTOR3, LAYN, LIAS, LLPH, LRRC36, LRSAM1, LSG1, LSM12, LTAP1, LTV1, LYPLA2, LYRM4, LYRM7, MAK16, MAP1LC3B, MAPK8, MCM2, MEAK7, MED31, MED6, MED8, METAP2, METTL17, METTL25, METTL2A, MFAP1, MGST1, MICOS13, MICU2, MID1IP1, MIF, MIMS1, MLH1, MMADHC, MOB1A, MOB4, MOSPD1, MOV10, MPC2, MPHOSPH6, MPP1, MPPED2, MRE11, MRPL17, MRPL2, MRPL22, MRPL28, MRPL43, MRPL48, MRPS23, MRPS31, MRPS33, MSANTD4, MTERF2, MTHFS, MTIF2, MTMR6, MTREX, MYDGF, N4BP2L2, NAA30, NACA, NAGK, NAXE, NDUFA12, NDUFA5, NDUFB1, NDUFB10, NDUFB11, NDUFB3, NDUFB5, NDUFB9, NDUFC2, NDUFS3, NECTIN2, NFU1, NGDN, NIP7, NIPSNAP2, NME2, NOLC1, NPC2, NSMCE1, NSRP1, NT5C3B, NTRK2, NUBP1, NUCKS1, NUDCD2, NUDT2, NUP107, NUP35, OARD1, OMG, ORC5, OSER1, PABIR1, PAIP1, PAQR8, PARL, PARN, PCCA, PCMTD1, PCNA, PDCD10, PDCD5, PDCL3, PDHA1, PDHB, PER3, PEX11B, PGP, PHAX, PHB1, PHKA1, PHYHIPL, PIGM, PIK3C3, PIN1, PINX1, PMPCB, PNN, POLB, POLR1C, POLR2D, POLR2M, POP7, POPDC1, POU3F4, PP2D1, PPM1K, PPP1CB, PPP1R7, PPP2R1B, PPP4R2, PRCP, PRDX2, PRDX4, PRDX5, PRIM1, PRIM2, PRKAG1, PRKRIP1, PRMT5, PRPF31, PRPS1, PRRG2, PSENEN, PSMA1, PSMA2, PSMA3, PSMB2, PSMB4, PSMB6, PSMC2, PSMD10, PSMD4, PSMD7, PSMD8, PTP4A2, PTPN2, PTPRD, PUS7L, QNG1, RAB13, RAB18, RAB24, RAB2B, RAB5A, RAB8A, RAB8B, RABEP2, RABGGTB, RAD51C, RANBP2, RAP1A, RAP1B, RBBP4, RBBP7, RBM17, RBM4B, RBM8A, RBMX2, RBX1, RCC1L, RELL1, RETREG1, REXO2, RFC4, RHEB, RHEBL1, RNASEK, RNF113A, RNF13, RNF4, RPA1, RPL11, RPL24, RPL3, RPL34, RPL36A, RPL7L1, RPN1, RPP40, RPS15, RPS15A, RPS20, RPS27A, RPS27L, RPS28, RPS29, RRP1, RRP15, RRP36, RTF2, RTN4IP1, RUVBL1, SALL2, SAP18, SAP30BP, SAYSD1, SBDS, SCAMP1, SCAND1, SCP2, SDCCAG8, SDF2, SDHA, SDHAF1, SDHD, SEC13, SEC23B, SEC61A1, SEC61B, SEC62, SELENOF, SEPHS1, SF3B6, SGF29, SH3GLB1, SHOX, SHTN1, SIAH1, SIGLEC9, SKP1, SLC15A2, SLC25A11, SLC25A13, SLC25A17, SLC25A5, SLC30A5, SLC30A6, SLC35A5, SLC35F5, SLC61A1, SLIRP, SMIM12, SMIM14, SNAP23, SNRNP27, SNRPB2, SNRPD3, SNRPE, SNX17, SNX2, SOD2, SPAG7, SPDL1, SPIRE2, SPOPL, SPTLC1, SQOR, SREK1, SRFBP1, SRP54, SSBP1, SSR1, SSR3, SSX2IP, STAP2, STK16, STN1, STX12, STX4, SUCLA2, SUCLG1, SUGCT, SUMO2, SUMO3, SUV39H1, SYNJ2BP, SYPL1, TAF12, TANK, TAX1BP1, TBC1D15, TCEA1, TCEAL8, TDRD7, TEX261, TFAM, TFDP2, THEM4, TIMM10, TIMM10B, TM9SF3, TMED5, TMED6, TMED9, TMEM126A, TMEM135, TMEM165, TMEM168, TMEM184C, TMEM186, TMEM50A, TMEM59, TMEM87A, TMEM9B, TNFAIP6, TOR1AIP2, TPI1, TRA2B, TRAM1, TRIM41, TRIR, TRIT1, TRPT1, TSFM, TSG101, TSNAX, TSPAN12, TSPAN3, TSPAN7, TSPYL5, TTC3, TTC4, TUBGCP3, TVP23B, TWF1, TXN, TYW1, UBA3, UBB, UBE2A, UBE2B, UBE2D3, UBE4A, UBTD2, UBXN1, UBXN4, UEVLD, UGDH, UGGT2, UMPS, UPRT, UQCRB, UQCRC2, UTP14A, UTP23, UXT, VAMP7, VCPKMT, VDAC3, VPS11, VPS13B, VPS26A, VPS35L, VPS4B, VPS54, WASHC4, WDR43, WDR45, WDR75, WTIP, XPA, XPC, YIPF4, YIPF6, YME1L1, YPEL5, YWHAE, ZBTB25, ZBTB33, ZBTB4, ZBTB47, ZMAT2, ZMPSTE24, ZNF107, ZNF154, ZNF706, ZW10
Column: 12864_2015_2068_MOESM7_ESM.xlsx-Gene_list-Unnamed_3

Paper: PMC4618519 (part 1 of 2)
